Paper: PMC11992238
Source: Rummagene, which extracts columns of genes from supplementary tables. Genes are given as human symbols even where the study used another organism, and not in the table's order.

Column: 41598_2025_96140_MOESM1_ESM.xlsx-mRNA-Geneid
Genes (1512): A4GALT AACS AARS1 AASS ABAT ABCA12 ABCA2 ABCA6 ABCA9 ABCB1 ABCB4 ABCC9 ABCD3 ABCD4 ABCG8 ABHD15 ABHD4 ABHD6 ABI1 ABI3 ABLIM1 ACAA1 ACAA2 ACADSB ACAT1 ACAT2 ACER2 ACOT12 ACOX3 ACSL1 ACSL3 ACSS2 ACTA2 ACTG1 ACTN1 ACTR1B ACTR2 ACTR3 ADAM19 ADAM23 ADAMTS1 ADAMTS7 ADGRA3 ADH5 ADM ADRA1A ADRB2 ADSS2 AEN AFAP1L1 AFF2 AFF4 AFG3L2 AGFG2 AGPS AHCYL1 AHSA1 AIDA AIG1 AJUBA AK5 AKAP12 AKAP9 AKIRIN2 AKR1B1 AKR1C8 AKT1 AKT3 AKTIP ALDH1A2 ALDOC ALKBH5 ALS2 ANGPTL2 ANGPTL4 ANKRA2 ANKRD1 ANKRD12 ANKRD13A ANKRD9 ANLN ANO10 ANO6 ANXA2 ANXA5 ANXA6 ANXA7 AP1B1 APAF1 APBA1 APBA2 APCDD1L APOBEC3C APOL6 APOLD1 APPL1 APRT ARFGAP3 ARHGAP24 ARHGAP35 ARHGDIA ARHGEF15 ARHGEF2 ARHGEF3 ARID4A ARL1 ARL4A ARL6IP5 ARMCX3 ARPP19 ARRDC2 ARRDC3 ARVCF ASAP3 ASCC3 ASGR2 ASPH ASTN2 ATF3 ATF4 ATF5 ATG3 ATL3 ATP2B2 ATP2B4 ATP5F1A ATP5F1C ATP9A AVL9 AZIN1 B3GNT2 B4GALT1 BAG3 BAG4 BANP BAX BAZ1B BBC3 BCL2L1 BCL3 BCL6 BCR BDH2 BHLHE40 BICC1 BLOC1S2 BLTP3B BMP6 BNIP3 BOK BPTF BRCA1 BRI3 BRMS1 BTG2 BZW1 C11orf58 C11orf68 C12orf75 C19orf12 C1orf115 C1orf198 C2CD2 C5orf15 C5orf24 CABYR CACNB3 CACNG8 CACYBP CALM2 CALU CAMK2N1 CAMKK2 CANX CAP1 CAPZA2 CASP4 CAT CAV1 CAVIN1 CAVIN3 CBFA2T2 CBX5 CCAR1 CCDC112 CCDC117 CCDC69 CCDC71L CCDC85B CCDC91 CCDC92 CCL2 CCN1 CCN2 CCNI CD109 CD151 CD163L1 CD276 CD44 CD46 CD81 CD9 CD99 CDC25B CDC34 CDC42BPA CDC42EP1 CDC42SE2 CDC73 CDIP1 CDK7 CDKN1A CDKN2B CDR2 CEBPD CEBPG CENPB CENPX CEP57 CEP76 CEP85L CERK CERS2 CFAP97 CFHR1 CFHR2 CFL2 CGNL1 CHCHD1 CHCHD10 CHCHD2 CHCHD3 CHD1 CHIC2 CIAO2A CISD2 CISH CIZ1 CLCN5 CLEC14A CLIC4 CLINT1 CLPTM1L CLPX CMTM6 CNBP CNDP2 CNIH1 CNN2 CNN3 CNOT11 CNOT12 CNOT2 CNOT4 CNOT7 CNTLN COA7 COL17A1 COL4A5 COLGALT1 COMMD6 COMT COPB1 COPS5 COQ9 CORO1C COTL1 CPOX CPPED1 CPT1A CRACDL CRACR2A CREB5 CRIP2 CRK CROT CRYZ CSF2RB CSNK1G2 CSRNP1 CSRP1 CSRP2 CTDP1 CTDSP2 CTNNAL1 CTR9 CTSL CTSZ CUEDC1 CUL1 CUL4A CUL5 CUX2 CYBA CYC1 CYGB CYLD CYP1A1 CYP2D7 CYP4A11 CYP7A1 DAGLA DAPK3 DAXX DBI DCAF13 DCAF16 DCP1B DCPH1 DCUN1D4 DDAH2 DDB2 DDI2 DDRGK1 DDX1 DDX17 DDX21 DEGS1 DEK DENND10 DENND4A DENND4C DENR DEPP1 DERA DESI1 DEXI DGKA DIAPH1 DIXDC1 DKC1 DLD DLG5 DLGAP4 DNAH11 DNAH14 DNAJA2 DNAJB1 DNAJB11 DNAJB6 DNAJC25 DNAJC3 DNMT3A DOCK10 DPP4 DPYD DPYSL2 DPYSL3 DRAM1 DSTN DUOX2 DUOXA2 DUSP1 DUSP5 DUSP6 DYRK2 E2F7 EBNA1BP2 EBP ECHDC1 ECPAS EDA2R EDIL3 EEF2K EFNA1 EFNB1 EFR3A EGLN1 EGR1 EHBP1 EHD1 EHD2 EHD4 EIF2AK1 EIF2AK4 EIF2B5 EIF2S2 EIF3I EIF3J EIF4EBP1 EIF4EBP2 EIF4G2 ELAPOR2 ELAVL1 ELF3 ELL2 ELOVL5 ELOVL6 EMCN ENO3 ENPP1 ENPP4 EPB41L1 EPB41L2 EPB41L5 EPHA2 EPRS1 ERF ERGIC2 ESAM ETF1 ETFDH ETS1 ETV6 EVI5 EXT1 FADD FADS1 FADS3 FAM110C FAM114A1 FAM120A FAM124B FAM168A FAM177A1 FAM199X FAM20C FAM76B FAM8A1 FAS FAXDC2 FBXL5 FBXO22 FCAMR FDX1 FDXR FERMT2 FEZ2 FGF2 FGF5 FGFR1 FHL2 FKBP10 FKBP4 FKBP8 FKBP9 FLOT1 FLOT2 FLRT2 FMNL2 FMR1 FOSL1 FOSL2 FOXC2 FOXN3 FRAS1 FRAT2 FRG1 FRMD3 FRMD8 FRY FSCN1 FSTL1 FTL FUBP1 FURIN FUT6 FXR1 FYTTD1 FZD4 G0S2 G3BP1 G6PD GABPA GADD45A GADD45B GALM GALNT2 GAPDH GARS1 GAS2L3 GATAD2A GBP1 GCGR GCK GDF15 GDI2 GDNF GFM1 GFPT1 GFPT2 GGCX GGH GHR GIMAP4 GJA1 GLIPR1 GLO1 GLRX GLS GLUD1 GLUD2 GMDS GMFB GMPS GNA12 GNA13 GNAI1 GNAI2 GNG11 GOLGA1 GOLIM4 GOLM2 GOLPH3 GOT2 GPAM GPAT3 GPAT4 GPBP1L1 GPD1 GPHN GPI GPR180 GRAMD1A GRAMD1C GRB14 GRINA GRK6 GSDMC GSN GTPBP4 GTPBP6 H1-0 H1-5 H2AC11 H2BC10 H2BC5 H2BC9 H3C8 H6PD HABP4 HACD2 HACL2 HAPSTR1 HAVCR1 HBEGF HDLBP HECA HECTD1 HEPACAM HERC1 HERPUD1 HES2 HGS HHEX HHIP HINT3 HLA-A HLA-B HLA-C HLA-E HM13 HMGA1 HMGN3 HNMT HNRNPA2B1 HNRNPA3 HNRNPDL HNRNPF HNRNPR HOOK3 HOXB7 HPSE HRAS HRH1 HS6ST1 HSD17B13 HSD17B4 HSP90AA1 HSP90AB1 HSPA1A HSPA4L HSPA5 HSPA8 HSPA9 HSPB1 HSPD1 HTATIP2 HTATSF1 HTR1D HTRA1 HYAL3 ICAM1 ICE2 ICMT ID2 IDH1 IDI1 IER3 IER5 IFI16 IFI35 IFNAR1 IGFBP5 IGSF1 IKBIP IL32 IL33R INHBA INHBE INKA2 INPP1 INPP5D INSIG1 INTS10 INTS7 IPO7 IPO9 IQGAP1 IQSEC1 IRAK2 IRF6 ISCU ISG20 ISOC2 ITGA3 ITGA5 ITPK1 ITPKC ITPR3 ITPRID2 IVNS1ABP JPT1 JUN JUNB KANK1 KANK2 KATNBL1 KATNIP KCMF1 KCTD17 KCTD3 KDELR2 KHDRBS3 KHK KIAA0513 KIAA0586 KIAA0930 KIAA2013 KIF2C KLF11 KLF12 KLF4 KLF6 KLHDC10 KLHDC7A KLHL25 KLHL29 KLHL5 KLHL8 KPNA4 KPNB1 KRT7 KSR1 LACC1 LAMA3 LAMB3 LAMP2 LAMTOR3 LANCL1 LAP3 LAPTM4A LAPTM4B LARP6 LBR LDLR LDLRAD3 LEAP2 LEPR LEPROT LGALS1 LGALS3 LGALS8 LGR4 LIF LIG1 LIMK1 LIMK2 LIMS1 LIN7C LMAN2L LMBRD1 LMO2 LPGAT1 LRCH1 LRIG1 LRP10 LRP5 LRP6 LRRC59 LRRFIP1 LSS LY6E LYPD1 LYSMD2 LZTS3 MAF MAFF MAFK MAGI3 MANEA MAP2K2 MAP2K3 MAP3K13 MAP3K20 MAP3K3 MAP4 MAP4K4 MAPK12 MAPRE1 MARCKS MARCKSL1 MARS1 MAT2A MBNL1 MBOAT7 MBP MCFD2 MCL1 MCM3 MCMBP MDFIC MDM2 ME1 ME2 ME3 MED13 MED15 MED9 MEF2A MFAP2 MFSD1 MFSD2A MGAT4B MGP MIA2 MIA3 MICALL2 MICU3 MIDEAS MIDN MINPP1 MKI67 MMADHC MMP14 MMUT MOCS1 MORF4L2 MR1 MRFAP1 MRPL27 MRPL35 MRPL36 MRPL41 MRPL47 MRPS22 MRPS35 MSH6 MSI2 MSN MT1F MT2A MTA2 MTCH2 MTCL2 MTHFD1 MTMR4 MTSS1 MTUS1 MUS81 MVD MYADM MYDGF MYL12B MYL9 MYO10 MYO1E MYO5A MYOF MYRIP N4BP2L1 NAA15 NABP1 NACA NACC1 NALCN NAPEPLD NBEAL1 NBN NBPF12 NBR1 NCDN NCK1 NCKAP5 NCLN NCOA1 NCOA7 NCS1 NDFIP1 NDRG4 NDUFB1 NDUFS1 NECAP2 NECTIN3 NEDD4 NEDD9 NENF NFIA NFIB NFIL3 NFKBIA NFKBIB NFKBIZ NIBAN2 NIPSNAP3A NLN NMD3 NME4 NMT2 NNMT NOC3L NOCT NOL8 NOLC1 NOP14 NOVA2 NPDC1 NPR2 NPTN NR1D2 NRAS NRBF2 NRG1 NRK NRP1 NSDHL NSFL1C NSMCE1 NT5DC2 NT5E NTAN1 NTN4 NTPCR NUAK1 NUAK2 NUB1 NUCB1 NUDC NUDT16 NUFIP2 NUP153 NUP43 NYNRIN OAF OAT OCIAD2 OGT OPTN ORAI2 OSBPL10 OTUB1 OTUD7B P3H2 PAFAH1B2 PAICS PAIP1 PAK2 PALLD PALMD PALS2 PANK3 PAPOLA PAPPA PARP1 PARP9 PARVA PAWR PBDC1 PBLD PCBD1 PCMTD1 PCMTD2 PCNA PCNP PCYOX1 PCYT1A PDCD4 PDCD5 PDCD6IP PDE3A PDE4DIP PDE8A PDGFA PDHA1 PDHB PDHX PDIA3 PDIA6 PDK4 PDLIM5 PDLIM7 PDP2 PDXDC1 PDZD8 PEBP1 PEG10 PELI1 PER3 PES1 PFKP PGM2 PGM2L1 PGM3 PGRMC1 PGRMC2 PHF10 PHLDA1 PHLDA3 PHLDB2 PHYKPL PID1 PIDD1 PIK3CA PIM1 PIM3 PIN4 PIP4K2A PITPNB PJA1 PKDCC PKM PKN1 PLAA PLCB3 PLD1 PLEK2 PLEKHA1 PLEKHA5 PLEKHF1 PLIN2 PLIN3 PLK2 PLK3 PLOD1 PLOD2 PLPP3 PLS3 PLSCR1 PLSCR4 PLTP PLXNA2 PLXND1 PMAIP1 PML PNMA1 PNRC1 POGK POLD3 POLH POLR2G POM121C PPA1 PPARA PPARD PPDPF PPIB PPIC PPID PPM1D PPP1R13L PPP1R14B PPP1R18 PPP1R3B PPP1R3C PPP2R5A PPP2R5C PPP2R5E PPP4R2 PPP4R3B PRDM15 PRDX5 PRELID1 PRKX PRMT2 PROCR PRPF38A PRPSAP1 PRSS23 PRXL2A PSMA3 PSMB1 PSMB8 PSMD12 PSMD14 PSME1 PSME4 PSMF1 PSTPIP2 PTCHD4 PTGES3 PTGFR PTK2B PTMS PTP4A1 PTP4A2 PTPA PTPRA PTPRU PXDC1 PXK PYCR1 QKI R3HCC1 R3HDM2 RAB10 RAB15 RAB18 RAB2A RAB32 RAB3B RAB40B RAB4A RAB6A RABGGTA RABL2B RAC1 RAD21 RAG2 RALB RALGAPA2 RAN RANBP1 RAP1GDS1 RAP2C RAPGEF4 RAPH1 RARB RARRES2 RARS2 RASD1 RASIP1 RBBP9 RBCK1 RBFA RBFOX2 RBL1 RBL2 RBM17 RBM23 RBMXL1 RBP5 RCAN1 RCC2 RCN1 RDH11 REEP5 RELN RESF1 RFFL RFK RFTN1 RGL1 RGS11 RHBDD2 RHOBTB1 RHOBTB3 RHOG RHOJ RHOQ RIOK2 RIOX2 RIPK4 RLIM RMDN2 RND1 RND3 RNF10 RNF11 RNF126 RNF130 RNF187 RNF19B RNF216 RNF217 ROBO1 ROBO3 RPL18A RPL29 RPL35 RPL4 RPLP0 RPN1 RPS19BP1 RPS2 RPS27L RPS6KA2 RPS6KA3 RRM2 RRM2B RRP12 RSRC1 RTL5 RTN3 RUFY1 RUFY3 RUNX1T1 RXRA SACM1L SAMD4A SAMTOR SAP30L SAR1A SARAF SBF2 SBNO2 SC5D SCAPER SCCPDH SCD SCFD1 SCMH1 SCP2 SCRN1 SDC2 SDC4 SDCBP SEC14L1 SEC23A SEC23IP SEC24D SEC61G SEC62 SELENOF SELENOM SELENOS SEMA4B SEPHS2 SEPTIN10 SEPTIN11 SEPTIN2 SEPTIN6 SEPTIN7 SERBP1 SERINC1 SERPINB9 SERPINE1 SESN1 SESN2 SET SETD5 SETD7 SF1 SFXN1 SGK1 SH2B3 SH3BP2 SH3D19 SH3GLB1 SH3TC1 SH3TC2 SHB SHFL SHISA5 SHMT1 SHTN1 SIAH2 SIGMAR1 SIPA1L2 SKA3 SLC12A2 SLC16A7 SLC17A2 SLC17A5 SLC20A1 SLC25A12 SLC25A38 SLC25A42 SLC25A43 SLC25A44 SLC25A46 SLC25A47 SLC25A6 SLC2A1 SLC2A6 SLC30A5 SLC31A1 SLC35E3 SLC35F5 SLC38A2 SLC38A4 SLC39A14 SLC3A2 SLC43A1 SLC43A2 SLC43A3 SLC46A3 SLC51A SLC66A2 SLC7A5 SLC7A6 SLC9A1 SLC9B2 SLC9D1 SLIT2 SMARCA1 SMARCA2 SMARCA5 SMARCC1 SMC3 SMC6 SMIM30 SMTN SNCA SNRK SNRNP40 SNRPB SNRPB2 SNRPN SNTA1 SNX1 SNX25 SNX3 SNX4 SNX6 SNX9 SOBP SOCS1 SOCS3 SOD1 SORBS2 SORD SOWAHC SOX18 SOX4 SP2 SPART SPATA18 SPINDOC SPIRE1 SPNS2 SPOCD1 SPPL3 SPRED3 SPTBN1 SPTLC2 SPTLC3 SQLE SQSTM1 SRC SREBF2 SRF SRGAP1 SRI SRM SRP9 SRPK2 SRSF10 SRSF2 SS18 SSB SSR1 ST3GAL1 ST6GAL1 STAG1 STARD7 STARD9 STAU1 STC1 STIM1 STIMATE STING1 STIP1 STK10 STK38L STK39 STK4 STOM STS STX3 STX7 STYX SUMO1 SUMO3 SUOX SURF4 SYNE1 SYNJ2 SYNM SYT14 SYTL4 TAF13 TAF3 TAF6 TAGLN2 TANK TAOK3 TAP1 TAPT1 TARDBP TARS1 TAT TBC1D1 TBC1D15 TBL1XR1 TBX1 TBX18 TCEA1 TCEA2 TCEAL1 TCEAL9 TCF25 TCP11L1 TDRD7 TEK TENT4B TENT5A TENT5C TEP1 TES TEX261 TFPI TFR2 TFRC TGDS TGFB1I1 TGM2 THAP12 THAP4 THBS1 THRAP3 THSD1 THSD4 TIAL1 TIFA TIGAR TIMM44 TIMP2 TIMP3 TIPRL TJP1 TLE1 TLE4 TLE5 TLK1 TLK2 TM4SF1 TM7SF3 TM9SF2 TMED10 TMED5 TMED7 TMEM123 TMEM132A TMEM135 TMEM170B TMEM176A TMEM217 TMEM242 TMEM248 TMEM39A TMEM47 TMEM63A TMEM70 TMOD3 TNFAIP1 TNFRSF10A TNFRSF10C TNFRSF10D TNFRSF21 TNFSF15 TNIP1 TNIP2 TNS2 TOMM40 TOR1AIP2 TP53BP2 TP53I3 TPM1 TPM4 TPP2 TPRN TPST2 TPT1 TRA2A TRAM2 TRAPPC12 TRIAP1 TRIB1 TRIB3 TRIM21 TRIM22 TRIM55 TRIM8 TRIR TRPM7 TSC22D1 TSC22D2 TSPAN15 TSPYL1 TTC7B TTL TTPA TUBA1A TUBA1B TUBA1C TUBA4A TUBB6 TUBE1 TUT4 TWF1 TXLNB TXNDC15 TXNRD1 TYMS TYRO3 UACA UAP1L1 UBA3 UBA6 UBASH3B UBE2D3 UBE2K UBE2L3 UBE2L6 UBE2Q2 UBE2R2 UBE3A UBE4B UBP1 UBXN2B UBXN4 UCHL1 UCK2 UFM1 UGDH UGP2 UGT1A9 UHRF1 USP32 USP9Y UTP11 UTP25 UXS1 VAT1 VBP1 VCPKMT VEPH1 VIM VMP1 VNN1 VPS35 VWCE WAC WAPL WASL WDR19 WHRN WNK3 WWC2 XBP1 XIRP2 XPC XPO1 XRN1 YAP1 YBX3 YME1L1 YPEL2 YPEL3 YWHAG YWHAH YWHAZ YY1 ZBTB1 ZBTB21 ZBTB38 ZC3H12A ZC3H14 ZC3H15 ZC3H4 ZCCHC14 ZFP1 ZFP36 ZFP36L1 ZFP36L2 ZFYVE21 ZFYVE9 ZHX1 ZMAT3 ZMIZ1 ZMPSTE24 ZMYM2 ZMYND11 ZNF185 ZNF207 ZNF219 ZNF254 ZNF267 ZNF316 ZNF33B ZNF385A ZNF512B ZNF574 ZNF652 ZNF664 ZNF79 ZNF814 ZNF93 ZNFX1 ZNRD2 ZYG11B

Column: 41598_2025_96140_MOESM2_ESM.xlsx-NPC_quad_culture_Supplemental_T-Geneid
Genes (2458): A1CF AADAC AAK1 ABAT ABCA1 ABCA5 ABCA6 ABCA9 ABCB1 ABCC5 ABCC9 ABHD4 ABHD8 ABI3BP ABL2 ABLIM1 ABTB2 ACACA ACAD8 ACADS ACAN ACAT2 ACBD3 ACBD4 ACER2 ACHE ACKR3 ACOT12 ACOT13 ACOT2 ACOX2 ACP5 ACSL3 ACSM3 ACSM5 ACSS2 ACTA2 ACTR6 ACVR1C ACY1 ACY3 ADAM10 ADAM17 ADAM9 ADAMTSL1 ADAMTSL4 ADARB1 ADCY10 ADGRA2 ADGRE5 ADGRG6 ADH1B ADHFE1 ADIPOR1 ADIPOR2 ADPGK ADPRS ADSS1 AFF1 AFF3 AFG3L2 AGGF1 AGL AGO4 AGPAT5 AGT AGXT2 AHCTF1 AHCY AHI1 AHNAK AHR AHSG AIG1 AK1 AK4 AK7 AKAP12 AKAP19 AKAP5 AKAP9 AKR1B10 AKR7L AKT1S1 AKT2 ALB ALCAM ALDH1A2 ALDH1L2 ALDH7A1 ALDOB ALPK2 ALS2 ALX1 AMIGO2 AMN AMOTL2 AMZ1 ANAPC16 ANG ANGPTL1 ANGPTL3 ANGPTL4 ANGPTL8 ANK3 ANKIB1 ANKRD1 ANKRD12 ANKRD13A ANKRD24 ANKRD28 ANKRD36 ANKRD36B ANKRD36C ANKRD44 ANKRD6 ANKRD65 ANKZF1 ANLN ANO2 ANP32B ANP32E ANTXR1 ANXA13 ANXA4 AOAH AOPEP AOX1 AP1S2 AP3S2 AP5B1 APCS APLP1 APOA1 APOB APOBEC3B APOBEC3C APOC1 APOC2 APOC3 APOE APOH APOL1 APOL2 APOL6 AQP11 ARAP1 ARF4 ARFGAP1 ARFGAP3 ARHGAP11A ARHGAP20 ARHGAP21 ARHGAP28 ARHGAP32 ARHGAP6 ARHGEF16 ARHGEF28 ARHGEF39 ARHGEF7 ARID4A ARID4B ARL13B ARL17A ARL4A ARL6 ARMC9 ARMCX3 ARPIN ARPP19 ARRDC2 ARRDC3 ARRDC4 ASAH1 ASB14 ASCC3 ASF1B ASGR2 ASH1L ASPH ASPM ASXL3 ATAD2 ATAD2B ATAD3A ATAD3B ATAD3C ATAD5 ATE1 ATF2 ATF3 ATF5 ATG16L2 ATG4A ATM ATOSA ATOSB ATOX1 ATP10D ATP11B ATP13A3 ATP2B1 ATP2B3 ATP2B4 ATP2C1 ATP5MK ATP6AP2 ATP6V0A1 ATP6V0B ATP6V0E1 ATP6V1E1 ATP6V1G1 ATP6V1H ATP7A ATP8B1 ATRN ATRX ATXN1L ATXN3 AURKA AURKB AVL9 B3GNT2 BACH1 BAIAP2L1 BAZ1A BAZ2B BBC3 BBOF1 BBOX1 BCCIP BCL2L1 BCL2L11 BCL3 BCL6 BCLAF3 BCOR BDH1 BDKRB1 BDP1 BEX2 BHLHE40 BHMT2 BICC1 BICD1 BICDL2 BIRC5 BIRC6 BLMH BLOC1S2 BLTP1 BLVRB BMP1 BMP15 BMPR2 BMX BNC2 BNIP3 BNIP3L BORCS7 BRAF BRCA1 BRCA2 BRD8 BRI3 BRIP1 BRWD1 BRWD3 BTBD10 BTBD8 BTBD9 BTD BTG1 BTG2 BTN2A2 BTN3A1 BUB1 BUB1B BUD13 C11orf24 C11orf52 C12orf75 C13orf46 C1QB C1QC C1R C1orf174 C2 C21orf58 C2CD5 C2orf72 C3 C3orf85 C4A C4B C5 C5orf15 C6orf62 C6orf89 C8A CA14 CABIN1 CACNA1H CACNA2D1 CACNA2D4 CACUL1 CACYBP CAD CADPS2 CALCRL CALD1 CALU CAMK1D CAMK2N1 CAMKMT CAMLG CAPN7 CAPNS2 CARMIL1 CASP1 CASP7 CAVIN2 CBLN2 CBR4 CBX4 CC2D2A CCDC102B CCDC122 CCDC125 CCDC14 CCDC15 CCDC150 CCDC167 CCDC175 CCDC18 CCDC191 CCDC198 CCDC34 CCDC57 CCDC66 CCDC80 CCDC81 CCDC90B CCDC9B CCL16 CCL2 CCN1 CCN2 CCNA2 CCNB1 CCNB2 CCND1 CCND2 CCNE2 CCNF CCNG1 CCNI CCNL1 CCNL2 CCNP CCNYL1 CCPG1 CCSER2 CD109 CD14 CD248 CD2AP CD36 CD46 CD59 CD63 CD74 CD81 CD82 CDA CDC20 CDC25A CDC25B CDC42 CDC42BPA CDC42EP4 CDC45 CDC50A CDC6 CDCA2 CDCA3 CDCA5 CDCA7 CDCA7L CDCA8 CDH11 CDH13 CDH2 CDHR5 CDIP1 CDK1 CDK14 CDK2 CDK4 CDK5RAP2 CDK6 CDKN1A CDKN2C CDKN3 CDT1 CDYL CEBPD CEMIP CENPA CENPC CENPE CENPF CENPH CENPI CENPK CENPM CENPN CENPO CENPU CENPW CEP112 CEP126 CEP128 CEP162 CEP295 CEP55 CEP57 CEP85 CES1 CES2 CES3 CES5A CFAP43 CFAP52 CFAP54 CFAP68 CFHR2 CFHR4 CFHR5 CFL2 CFLAR CHAF1A CHAF1B CHD6 CHD9 CHIC2 CHMP3 CHMP5 CHPF CHRDL1 CHTF18 CIMAP1B CIP2A CIRBP CIT CKAP2 CKAP2L CKAP4 CKMT2 CLDN4 CLDN7 CLK1 CLK2 CLMN CLN8 CLOCK CLRN3 CLSPN CLU CMBL CMPK1 CMSS1 CNN1 CNN2 CNOT6L CNOT8 CNST CNTLN CNTRL CNTROB COBLL1 COL12A1 COL15A1 COL1A1 COL1A2 COL3A1 COL4A1 COL4A2 COL4A4 COL6A1 COL8A1 COMMD2 COMMD6 COPZ2 CORO1C CP CPA4 CPAP CPD CPEB2 CPEB4 CPED1 CPLANE1 CPM CPN2 CPNE2 CPPED1 CRADD CREB3 CREB3L1 CREBRF CREG1 CRELD1 CRIM1 CROT CRP CRY1 CRYBG3 CSGALNACT2 CSPP1 CSRP2 CSTB CTAGE1 CTDSP2 CTDSPL2 CTNNAL1 CTNND1 CTSH CTTNBP2NL CUL4B CUL5 CXCL1 CXCL12 CXCL2 CXCL8 CXCR4 CXXC5 CYB5R1 CYB5R4 CYBB CYBRD1 CYFIP2 CYP1B1 CYP2C18 CYP2J2 CYP3A43 CYP4F2 CYP8B1 CYSTM1 CYTH1 DACH1 DAD1 DBF4 DBH DCAKD DCBLD2 DCLK2 DCN DCP1B DCST2 DCTN5 DCUN1D3 DCX DDAH1 DDB2 DDIT4 DDRGK1 DDX10 DDX11 DDX6 DDX60L DEGS1 DEK DENND11 DENND2B DENND5B DEPDC1 DEPDC7 DEPP1 DEPTOR DESI1 DGKA DGKH DGLUCY DHCR24 DHCR7 DHFR DHRS2 DHRS7 DHX58 DIAPH3 DIDO1 DIP2A DIP2C DIPK1A DIRAS1 DIS3 DIS3L2 DIXDC1 DKC1 DKK1 DLG1 DLG3 DLGAP5 DLK2 DLL4 DMAC2 DMD DMXL1 DNAAF9 DNAH14 DNAH9 DNAJB11 DNAJB2 DNAJB4 DNAJB9 DNAJC17 DNAJC9 DNMT1 DOCK4 DOCK5 DOCK9 DONSON DORIP1 DPH1 DPP4 DPYD DPYSL3 DRAM1 DRAM2 DSCC1 DSEL DST DTL DUSP16 DUT DYNC1I1 DYNC1LI2 DYNC2I2 DYNLL1 DYNLRB1 DYRK2 DYSF E2F1 E2F2 E2F7 E2F8 ECHDC2 ECSIT EDA2R EDEM3 EDN1 EDRF1 EEA1 EEF2 EEIG2 EFCAB12 EFCAB13 EFNA1 EFNB1 EGR1 EGR2 EI24 EID3 EIF2S3 EIF3E EIF4G3 EIF4H EIF5A EIF5AL1 EIF6 ELF2 ELL2 ELMO3 ELOVL1 ELOVL2 ELP2 EMC7 EMP2 ENAH ENC1 ENPEP ENPP7 ENTPD4 EP300 EPB41L2 EPHA4 EPHB3 EPHX1 EPS8 EPS8L2 EPSTI1 ERAP2 ERC2 ERCC6 ERCC6L EREG ERFE ERG28 ERGIC1 ERICH5 ERLEC1 ERMAP ERMN ERVFRD-1 ESCO1 ESCO2 ESF1 ESM1 ESPL1 ESPN ETFB ETFRF1 ETNK2 ETS2 ETV1 ETV4 EVI5 EWSR1 EXO1 EXOC3L4 EXOC6 EXOSC2 EXOSC8 EXT1 EZH2 F10 F11R F12 F13A1 F13B F2RL3 F3 FADS1 FAM110C FAM111A FAM111B FAM114A2 FAM117A FAM161A FAM169A FAM177A1 FAM221B FAM76B FANCA FANCD2 FANCG FANCI FANCL FAS FAT1 FAT4 FAXDC2 FBL FBLN1 FBLN2 FBLN5 FBN1 FBN2 FBXL12 FBXL3 FBXO22 FBXO27 FBXO5 FBXW8 FCER1G FCGRT FCHO2 FDXR FEN1 FERMT1 FES FGA FGB FGF2 FGF21 FGF7 FGG FHL2 FIGNL1 FILIP1L FKBP1A FKBP5 FLCN FLVCR1 FMO1 FMO5 FN1 FNDC3B FNIP1 FOSL1 FOXA2 FOXJ3 FOXM1 FOXO4 FOXRED1 FRA10AC1 FRAS1 FRAT2 FRMD6 FRY FRYL FSAF1 FSCN2 FSTL3 FTL FUBP1 FUCA1 FUNDC2 FUS FUT6 FXR2 G0S2 GAB1 GABARAPL1 GABARAPL2 GABBR2 GABRP GADD45A GADD45G GAL3ST4 GALM GALNT7 GAMT GANC GAS2L3 GATA4 GBF1 GBP4 GCC2 GCGR GCH1 GCKR GDA GDF11 GDF15 GDF7 GDI1 GEMIN8 GEN1 GFPT1 GGT1 GGT5 GHR GIMAP7 GIMAP8 GIN1 GINM1 GINS1 GINS2 GINS4 GJB2 GLMP GLOD4 GLS GLTP GLUL GLYATL1 GMFB GMNN GNAI1 GNPTAB GOLGA4 GOLGB1 GOLM2 GON4L GOPC GP1BA GPKOW GPNMB GPR107 GPR108 GPR155 GPR22 GPR35 GPRASP1 GPRC5B GPT GPX1 GRHL1 GRIN3B GRIP1 GRK6 GSDMD GSDME GSN GSTO1 GSTT2B GTSE1 GUCY1B1 H1-1 H1-10 H1-2 H1-3 H1-4 H1-5 H2AC11 H2AC12 H2AC13 H2AC14 H2AC15 H2AC16 H2AC17 H2AC20 H2AC21 H2AC4 H2AC6 H2AC8 H2AX H2AZ1 H2AZ2 H2BC10 H2BC11 H2BC12 H2BC13 H2BC14 H2BC15 H2BC17 H2BC18 H2BC21 H2BC3 H2BC5 H2BC6 H2BC7 H2BC8 H2BC9 H3-3B H3C1 H3C10 H3C11 H3C12 H3C13 H3C2 H3C3 H3C7 H3C8 H4C12 H4C13 H4C2 H4C3 H4C4 H4C9 H6PD HAAO HACD1 HAGH HAO1 HAO2 HAS2 HAS3 HASPIN HAUS5 HAUS6 HAUS8 HBEGF HBP1 HBS1L HCFC1R1 HDAC5 HDAC9 HDX HECTD1 HECTD4 HELLS HELZ HERC1 HERPUD1 HES2 HGF HHLA1 HINT1 HIPK3 HIRIP3 HIVEP1 HIVEP2 HJURP HLA-DMA HLA-DOA HLA-DRA HLX HMCN1 HMGB1 HMGB2 HMGB3 HMGCR HMGCS1 HMGN2 HMMR HMOX1 HNF1A HNMT HNRNPA1 HNRNPA1L3 HNRNPA2B1 HNRNPD HNRNPDL HNRNPF HNRNPH1 HNRNPH3 HNRNPM HNRNPU HOMER1 HOOK3 HP HPN HRAS HRG HRH2 HS1BP3 HSD11B1 HSD11B2 HSD17B12 HSD17B13 HSD17B14 HSD3B7 HSDL2 HSP90B1 HSPA4L HSPB1 HTR1B HUWE1 HYCC2 ID1 ID2 IDI1 IDNK IER5 IFI27 IFITM10 IFT140 IFT20 IGF2 IGF2R IGFBP3 IGFBP5 IL13RA1 IL17RC IL1R1 IL22RA1 IL32 IL6ST ILF3 IMMP2L INCENP ING5 INHBA INHBC INHBE INKA2 INPP1 INPP5B INSIG1 INSYN2A INSYN2B INTS6 INTU INVS IPMK IPO13 IQGAP3 IRF1 IRF2BPL IRF9 IRGQ IRS2 ISCU ISG15 ITFG1 ITGA10 ITGA11 ITGA2 ITGA6 ITGAV ITGAX ITGB1 ITIH3 ITPKC ITPR2 ITPRIPL2 JAG1 JAK2 JAM2 JKAMP JMJD1C JMJD8 JPH1 JUN JUNB JUND KALRN KANK1 KANSL1L KAT7 KCNAB1 KCNC3 KCNH2 KCNJ13 KCNK6 KCNMB3 KCNN1 KCNQ3 KCTD20 KCTD3 KDELR1 KDELR3 KDF1 KDM1A KDM4C KDM5B KDM7A KDM8 KDSR KHK KIAA1191 KIAA1958 KIDINS220 KIF11 KIF13A KIF14 KIF15 KIF18A KIF18B KIF1B KIF1C KIF20A KIF20B KIF22 KIF23 KIF24 KIF26A KIF2C KIF3B KIF4A KIFC1 KITLG KLB KLF5 KLF9 KLHDC7B KLHL21 KLHL23 KLHL28 KLHL3 KLHL31 KMT2C KMT5C KNG1 KNL1 KNSTRN KNTC1 KPNA2 KPRP KRIT1 KRT18 KRT19 KRT8 KSR2 L3MBTL4 LACTB LAMA2 LAMB1 LAMB3 LAMC1 LAMP2 LAMTOR3 LANCL1 LARGE2 LARS1 LAS1L LATS2 LBR LDB2 LDHC LDLR LEAP2 LECT2 LEPROT LGALS3BP LGALSL LGI4 LGMN LGR4 LIF LIMA1 LIPH LITAF LMAN1 LMBR1 LMBRD1 LMBRD2 LMNB1 LMNB2 LMO7 LMOD1 LNPK LOC128125822 LOC728392 LONRF3 LOX LPA LPIN1 LPP LRBA LRIG2 LRIG3 LRP1 LRP11 LRP2BP LRP6 LRRC17 LRRC19 LRRC2 LRRC3 LRRC45 LRRC51 LRRC75A LRRCC1 LSM10 LUC7L3 LUM LXN LYAR LYNX1 LYSET LYST MAB21L3 MACF1 MACO1 MAD2L1 MADD MAFB MAFF MAFK MAGEB1 MAGI1 MAGT1 MAL2 MAMDC2 MAML2 MAN1A1 MAN1A2 MAN2A1 MANBA MANSC1 MAP10 MAP1A MAP1B MAP1LC3B MAP2K3 MAP3K14 MAP3K8 MAP7D2 MAPK8 MAPKAP1 MAPRE2 MAPRE3 MARCHF6 MASP1 MAST4 MASTL MATCAP1 MATN4 MAVS MAX MBD5 MCF2L MCM10 MCM2 MCM3 MCM4 MCM5 MCM6 MCM7 MCM8 MCTP1 MDM2 MDN1 MED13L MED23 MED30 MEF2A MELK MERTK METTL21A MFGE8 MFSD1 MFSD2A MFSD6 MGA MGP MGST1 MIA3 MIGA1 MIMS2 MIPOL1 MIS18A MIS18BP1 MITD1 MITF MKI67 MKLN1 MKNK2 MLH3 MLIP MLLT11 MLXIP MLXIPL MMAA MMAB MME MMP24OS MMS22L MNS1 MOB1B MOB3B MON2 MORC4 MOSPD1 MOV10 MPC2 MPHOSPH9 MPND MPP7 MPZ MPZL1 MR1 MRAS MRC1 MRC2 MROH2A MRPL36 MRPL49 MSH6 MSL1 MSL3 MSMO1 MSR1 MT-ATP6 MT-CO1 MT-CO2 MT-CO3 MT-CYB MT-ND1 MT-ND2 MT-ND3 MT-ND4 MT-ND4L MT-ND5 MT-ND6 MT1M MTERF1 MTERF3 MTHFD1 MTHFR MTHFS MTMR7 MTR MTUS1 MUC2 MUTYH MXD1 MXD3 MXRA7 MYADM MYBL1 MYBL2 MYCBP2 MYCT1 MYH10 MYH7B MYL12A MYL6 MYL6B MYL9 MYO1E MYO5A MYO5B MYO5C MYO6 MYRIP MYSM1 MYT1 MYT1L MYZAP N4BP2 N4BP2L1 N4BP2L2 NAA25 NABP1 NADK2 NADSYN1 NAMPT NAP1L3 NAPG NAPRT NASP NBEAL1 NBPF11 NBPF12 NCAPD2 NCAPD3 NCAPG NCAPG2 NCAPH NCAPH2 NCBP3 NCF1 NCKAP5 NCOA2 NCOA7 NCSTN NDC1 NDC80 NDFIP2 NDST1 NECAB1 NEK2 NEK3 NEMF NEO1 NET1 NEU1 NEXN NF1 NFASC NFATC2 NFE2L1 NFIA NFIB NFKB2 NFKBIA NFKBIB NFKBID NFKBIZ NID1 NINJ1 NIPAL3 NIPBL NKD2 NKIRAS2 NLGN1 NLRP6 NMD3 NME4 NME9 NMI NOC4L NOL8 NOLC1 NOP10 NOP53 NOP58 NOTCH2 NOTCH2NLA NOTCH2NLC NPC2 NPTX1 NR1D1 NR1D2 NR1H2 NR2C1 NR2F2 NR3C2 NR5A2 NRAS NRDE2 NRGN NRM NSD2 NSUN6 NSUN7 NTF3 NTN4 NTPCR NTSR1 NUAK1 NUCLEOLIN NUDT13 NUDT4 NUF2 NUMA1 NUP210 NUP93 NUTF2 NUTM2A NXPH4 OAS1 OAS3 OCIAD1 OCIAD2 ODF2 OFD1 OGA OGFOD1 OGG1 OLFM2 OLFML2B OLFML3 OMG OR2J3 OR5H14 OR8K1 ORAI3 ORC1 ORC6 ORM1 ORM2 ORMDL3 OSBPL2 OSBPL3 OSBPL6 OSGIN1 OSTC OSTM1 OTUD1 P2RY10 P4HA1 P4HA2 PABPC1 PABPC1L PAIP2 PAIP2B PALLD PALM2AKAP2 PAPPA PAPSS2 PAQR5 PAQR9 PARD3B PARD6B PARP1 PARP10 PARP14 PARP8 PARP9 PASK PBXIP1 PCBD1 PCDHGA12 PCF11 PCK2 PCMTD1 PCNA PCOLCE PCYOX1 PDCD1LG2 PDCD4 PDE10A PDE3A PDE4B PDE4D PDE4DIP PDE7B PDE9A PDGFB PDGFC PDGFRB PDK4 PDLIM1 PDLIM5 PDRG1 PEA15 PEBP1 PEDS1 PER1 PERP PFAS PGAM4 PGAP1 PGBD5 PGF PGPEP1 PGRMC2 PHACTR2 PHC3 PHF1 PHF10 PHF14 PHF19 PHGDH PHLDA1 PHLDA2 PHLDA3 PHLDB3 PHYHIPL PICALM PIDD1 PIERCE2 PIEZO2 PIGT PIGX PIK3C2A PIK3C2B PIM1 PIM3 PIMREG PJA2 PJVK PKDCC PKMYT1 PKP4 PLA2G12B PLA2G15 PLA2G2A PLA2G4A PLA2G4C PLA2G7 PLAAT4 PLBD2 PLCL2 PLEKHA6 PLEKHA7 PLEKHG1 PLEKHG3 PLEKHM3 PLG PLGLB2 PLIN2 PLIN5 PLK1 PLK2 PLK3 PLK4 PLOD1 PLOD2 PLPP3 PLPPR1 PLSCR1 PLSCR4 PLXNA2 PLXNA3 PLXNA4 PLXNB2 PMEPA1 PNISR PNMA6E PNP PNRC1 POC1A PODN PODXL2 POLD1 POLD3 POLE POLH POLQ POLR2D POLR3GL PON3 POP7 POSTN POU2F2 PPA1 PPFIBP2 PPIC PPIF PPIP5K2 PPL PPM1D PPM1H PPME1 PPP1CB PPP1R12B PPP1R14A PPP1R15A PPP1R16B PPP3CC PPP4R3A PPWD1 PRAG1 PRDM2 PRDX5 PREPL PRG4 PRIM1 PRKAB1 PRKCA PRKCE PRKDC PRKG1 PRKX PRNP PROC PRODH2 PROKR1 PRORP PROS1 PROSER1 PROX1 PRP4K PRPS2 PRR11 PRR13 PRRC2C PRRG1 PRSS3 PRSS8 PSAPL1 PSAT1 PSD3 PSG4 PSIP1 PSMB5 PSMC3IP PSRC1 PTBP3 PTCH2 PTCHD4 PTGS2 PTMA PTN PTPN11 PTPRD PTPRG PTPRK PTPRS PTTG1 PURA PVR PXDC1 PXK QPCTL QPRT QRFP RAB32 RAB4B RABGAP1L RACGAP1 RAD1 RAD18 RAD21 RAD51 RAD51AP1 RAD54B RAD54L RADX RALGAPA1 RALGPS2 RAMACL RAMP1 RANBP1 RANBP2 RAP1GAP RAP2B RAPGEF4 RAPGEF5 RARRES1 RARS2 RASA2 RASAL2 RASD1 RASD2 RASGRF2 RASGRP3 RASSF3 RBBP6 RBBP8 RBL1 RBM15 RBM23 RBM47 RBM5 RBMX RBP4 RBP5 RBPMS RC3H1 RCAN1 RCC1 RCC2 RDH10 REC114 REC8 RECK RECQL4 REEP4 RELB RESF1 REST RETSAT REV3L RFC2 RFC3 RFC4 RFWD3 RFX3 RFX7 RGS12 RGS4 RGS7BP RHOBTB1 RHOC RHOD RHOU RIF1 RIMBP2 RIN1 RIN2 RIPOR3 RMI1 RMND1 RNASEH2A RND3 RNF128 RNF152 RNF181 RNF185 RNF19A RNF25 RNF26 RNF44 RNF7 RNGTT RNPC3 RORA RPA1 RPA4 RPS27L RPS6KA1 RPS6KA6 RRAD RRAGD RRM1 RRM2 RRM2B RSF1 RSRC2 RSRP1 RSU1 RTL5 RTL8B RTL8C RTN4 RUFY3 RUNDC3B S100A11 SAA1 SAA2 SAA4 SAC3D1 SACK1D SACK1G SACK1H SAMD4A SAMD8 SAR1A SARAF SAXO4 SBDS SBF2 SC5D SCAMP1 SCAPER SCARA3 SCCPDH SCLT1 SCN4A SCN8A SCOC SCRN1 SDC1 SDF2L1 SDHAF3 SDHAF4 SDHC SEC14L1 SEC22B SEC23A SEC61A1 SEC61G SEL1L SELENOT SELENOW SELPLG SEMA3C SEMA5A SEMA5B SENP1 SENP6 SENP7 SEPTIN11 SEPTIN4 SERAC1 SERF2 SERINC1 SERINC3 SERPINA1 SERPINA10 SERPINA11 SERPINA4 SERPINA7 SERPINB2 SERPINB9 SERPINC1 SERPINE1 SERPINE2 SERPINF1 SERPINF2 SERPING1 SERTM2 SESN1 SESN2 SETBP1 SETD2 SETX SFN SFPQ SFT2D2 SGO2 SH2D4A SH2D5 SH3BP5L SH3GL2 SH3GLB1 SH3RF1 SHANK2 SHBG SHCBP1 SHMT1 SHOX2 SIK2 SIL1 SIRPA SKA1 SKA2 SKA3 SKIC3 SKIL SKP1 SKP2 SLC17A3 SLC17A5 SLC19A3 SLC1A1 SLC20A1 SLC20A2 SLC22A7 SLC22A9 SLC24A1 SLC25A10 SLC25A18 SLC25A26 SLC25A4 SLC25A42 SLC25A45 SLC25A47 SLC26A1 SLC26A6 SLC29A2 SLC2A2 SLC30A1 SLC30A5 SLC30A7 SLC34A1 SLC35A3 SLC35B2 SLC35E3 SLC35F5 SLC35G1 SLC38A1 SLC38A3 SLC38A4 SLC38A9 SLC39A11 SLC40A1 SLC43A3 SLC47A1 SLC50A1 SLC5A11 SLC5A9 SLC60A2 SLC66A2 SLC7A2 SLC7A5 SLC9A1 SLC9A7 SLC9C2 SLCO2B1 SLFN5 SLFNL1 SMAD1 SMAD6 SMAD7 SMARCA2 SMARCD1 SMC1A SMC2 SMC4 SMG1 SMIM14 SMOC1 SMPD1 SMURF2 SMYD3 SMYD4 SNAPC3 SNED1 SNRK SNRPA SNRPA1 SNRPN SNTB1 SNX18 SNX29 SOCS3 SORBS1 SORBS2 SORT1 SOX12 SOX17 SOX7 SPAG5 SPARCL1 SPATA18 SPC24 SPC25 SPDL1 SPDYE5 SPG11 SPIDR SPINK1 SPMIP4 SPON2 SPRY1 SPTB SPTSSB SQLE SQSTM1 SRA1 SRP14 SRP54 SRPRA SRSF10 SRSF3 SRSF4 SRSF5 SRSF7 SSH1 SSR3 SSRP1 SSTR1 STAG1 STAG2 STAMBPL1 STARD4 STARD9 STAT1 STAT4 STIL STING1 STK11 STK17A STK38 STK38L STMN1 STOM STON2 STOX2 STRN3 STT3B STX12 STX17 STX1B STYXL1 SUGCT SULF2 SULT1A2 SULT1B1 SUMF2 SUPT16H SURF6 SUSD2 SUSD6 SUV39H2 SYBU SYDE2 SYNE1 SYNE2 SYNGR1 SYNGR2 SYNJ2BP SYNPO2 SYNPO2L SYNRG SYT14 SYT17 SYTL5 SZT2 TAB2 TAC1 TACC3 TADA3 TAF13 TAF7 TANC1 TANC2 TANK TAOK1 TAP1 TASOR2 TASP1 TAX1BP1 TBC1D32 TBC1D4 TBC1D5 TBC1D8B TBK1 TBL1X TBP TBX15 TBX2 TCEA3 TCF19 TCIM TCOF1 TCP11L2 TDO2 TDP1 TDP2 TEAD4 TEDC2 TEK TENT4A TENT5C TES TET1 TET2 TET3 TEX2 TFDP1 TFRC TGFB2 TGFBI TGFBR1 TGM2 THEM6 THOP1 THPO THSD4 THSD7A THY1 TIAM2 TICRR TIGAR TIMELESS TIMM21 TIMP1 TIMP3 TIPARP TJP1 TK1 TLK1 TLR4 TLX1 TM2D1 TM4SF4 TM7SF3 TMCC3 TMCO1 TMEM106B TMEM106C TMEM120A TMEM120B TMEM131 TMEM150A TMEM156 TMEM167A TMEM178B TMEM184A TMEM217 TMEM219 TMEM220 TMEM250 TMEM263 TMEM33 TMEM45B TMEM47 TMEM50A TMEM59 TMEM63B TMEM9B TMF1 TMOD2 TMPO TMT1B TMTC3 TNFAIP1 TNFAIP3 TNFRSF10A TNFRSF10B TNFRSF10C TNFRSF10D TNFRSF11B TNFRSF12A TNFRSF19 TNFRSF21 TNFSF10 TNFSF15 TNFSF4 TNIK TNIP1 TNK1 TNRC6B TNS2 TNXB TOB1 TOMM40 TOP2A TOP2B TOP3B TOR1AIP2 TOR1B TOX4 TP53 TP53BP2 TP53I11 TP53I3 TP53INP1 TP53INP2 TPD52L1 TPM1 TPM2 TPP1 TPST2 TPT1 TPX2 TRA2B TRABD2A TRAF4 TRAF6 TRAK2 TRANK1 TRAPPC13 TRAPPC2L TREH TRIAP1 TRIB1 TRIM15 TRIM22 TRIM24 TRIM38 TRIM5 TRIP11 TRIP13 TRMT10B TRMT11 TRMT2A TRNP1 TRNT1 TRO TROAP TRPC5 TRPS1 TRPV2 TSC22D3 TSKU TSLP TSPAN13 TSPAN33 TSPYL1 TTBK1 TTC21B TTC8 TTF2 TTK TTLL11 TTPA TTR TUBA1B TUBA1C TUBB2A TUBB4B TUBB6 TUBG1 TUBGCP5 TUFT1 TULP4 TUSC2 TVP23B TXK TXN TXNDC17 TXNIP TXNRD1 TYW1 TZMP1 U2SURP UACA UBC UBE2C UBE2Q1 UBE2S UBE2T UBR2 UBR3 UBR4 UBR5 UBXN1 UCHL1 UFM1 UGT1A9 UHRF1 ULBP2 ULK1 ULK4 UNC5B UPF2 UROS USB1 USO1 USP1 USP12 USP34 USP53 USP9X USP9Y UTP20 UTRN UXS1 VASN VCAM1 VCAN VCF2 VCL VCPIP1 VDAC2 VEGFA VGF VGLL3 VIRMA VMP1 VNN1 VPS13A VPS13B VPS13C VPS13D VPS26A VPS37A VPS41 VPS53 VPS54 VPS8 VRK1 VSNL1 VSTM2L VWA5A VWA8 VWCE VWF WARS1 WASHC4 WBP2 WDFY2 WDFY3 WDHD1 WDR27 WDR62 WDR76 WDR88 WDR91 WHAMM WHR1 WIPF2 WIPI2 WNT5B WSB1 WSB2 WSCD1 XAB2 XAF1 XDH XIAP XPC XPNPEP2 XPNPEP3 XRCC2 XRCC4 XRRA1 YBX3 YJU2 YPEL2 YPEL5 YTHDC1 YTHDC2 ZBED3 ZBTB1 ZBTB16 ZBTB34 ZBTB4 ZBTB42 ZBTB7A ZBTB7B ZBTB8A ZC3H12B ZC3H13 ZC3HAV1 ZCCHC24 ZDHHC14 ZDHHC21 ZDHHC9 ZFC3H1 ZFP28 ZFP36 ZFP36L2 ZFPM2 ZFYVE16 ZIC5 ZKSCAN1 ZMAT3 ZMPSTE24 ZMYM1 ZMYM3 ZNF106 ZNF107 ZNF117 ZNF138 ZNF160 ZNF181 ZNF189 ZNF197 ZNF277 ZNF28 ZNF281 ZNF302 ZNF33A ZNF33B ZNF345 ZNF346 ZNF367 ZNF37A ZNF385A ZNF429 ZNF460 ZNF548 ZNF561 ZNF608 ZNF652 ZNF664 ZNF697 ZNF721 ZNF774 ZNF776 ZNF790 ZNF792 ZNF81 ZNF814 ZNF829 ZNF841 ZNF846 ZNF850 ZNF91 ZNHIT6 ZNRF1 ZNRF2 ZSCAN32 ZWINT ZYG11B ZZEF1
